Paper: PMC12593211
Source: Rummagene, which extracts columns of genes from supplementary tables. Genes are given as human symbols even where the study used another organism, and not in the table's order.

Column: mmc2.xlsx-Supplementary_Table_S2-Gene_Symbol
Genes (360): ABAT, ACOXL, ACP3, ADAMTS17, ADAMTS8, ADAMTS9, ADCY8, ADGRE1, ADGRL2, ADNP, AGBL1, AGBL4, AIFM3, AK5, AKAP7, AKIP1, ALG9, ALX4, ANK2, ANKRD44, ANKS4B, ANO2, AP3B1, APBA1, ARHGAP18, ARHGAP26, ARHGEF40, ARNT2, ASB3, ATG4C, ATP11A, ATRNL1, AUTS2, AXDND1, B3GALT1, B3GNT5, B4GALT1, BCL2L14, BICD2, BNC2, BRWD1, C6orf118, CAB39, CACNA2D3, CACNG8, CACUL1, CADM1, CADPS2, CALN1, CAMK1D, CAMK2B, CAMK2D, CAST, CCDC180, CCM2L, CCNJL, CD226, CDK14, CDK20, CDX1, CENPN, CEP55, CHRM3, CHRNA4, CLASP1, CMTM5, CMTM8, CNN2, CNTNAP1, CNTNAP2, CNTNAP4, CNTNAP5, COL14A1, COL25A1, COL4A3, COL4A4, COL5A1, COL9A1, COLEC11, COLEC12, CPAMD8, CPSF4L, CRADD, CREB5, CRPPA, CSMD1, CSMD2, CSMD3, CSTPP1, CTTNBP2, CUBN, CWH43, CYP46A1, DAP, DDX47, DDX60, DENND2C, DHX38, DISC1, DKK3, DLGAP2, DNAH11, DNAH7, DNM1, DOCK1, DOCK10, DOCK4, DPF3, DPYS, DSCAM, DST, EFCAB11, EFNA5, EID2, EPHA3, ERBB4, EVC, EXOC4, EXTL3, FARS2, FAT3, FCHO1, FGF22, FHIT, FIBCD1, FKBP15, FLVCR2, FMN2, FMNL2, FNDC3B, FRMD6, FSCB, FSTL4, FTMT, FTO, FUT2, GABRA2, GALNT14, GBE1, GCNT1, GFRA2, GGT5, GMPR, GNG7, GNPDA1, GREM2, GTF2F2, HEATR6, HECW1, HHAT, HIBCH, HIVEP3, HMGCLL1, HPCAL1, HSF2BP, IDE, IGF2BP2, IGSF21, IL19, ILKAP, INPP5D, ITPR1, JAKMIP3, KCNC2, KCNMA1, KIAA0040, KIAA0930, KIAA1549, KIF16B, KLHL1, KNDC1, KRT77, KRTAP19-2, LARS2, LCOR, LHFPL2, LHFPL3, LIMA1, LMF1, LPP, LRP1B, LRP8, LRRC4C, LTBP1, LTF, MAMSTR, MAP3K19, MCM6, MCTP2, MICAL2, MLXIPL, MPST, MRGPRE, MSRA, MTTP, MUC12, MYO6, NCBP3, NCKAP5, NCKAP5L, NCMAP, NDUFA8, NFATC2, NFIA, NFIB, NIBAN1, NID2, NKAIN2, NOS2, NPAS3, NR2C2, NRG2, NRG3, NSG2, NT5M, NTM, NTN5, NTRK2, NTSR1, NUBPL, NUDT2, OAT, OPCML, OR10J5, OVCH1, OVOL2, PAG1, PAK5, PALLD, PALM, PALM2AKAP2, PAPPA2, PARD3B, PARPBP, PASK, PATE3, PBX1, PCLO, PCSK5, PCSK9, PDE4D, PDE8A, PDE9A, PEX14, PGCKA1, PHACTR1, PHRF1, PID1, PIP4K2A, PITPNM3, PLA2G4A, PLCG2, PLEKHA2, PPARG, PRDM16, PREP, PREX2, PRKCA, PRKCI, PRR16, PRRT1B, PRSS27, PSAPL1, PSMA5, PSME4, PTN, PTPN5, PTPRD, PTPRG, PTPRT, PUM3, RAB3GAP1, RALGDS, RAP1GAP2, RBFOX1, REV3L, RHOBTB1, ROBO1, RYR2, RYR3, SGCG, SGSM1, SH2D3C, SH3D19, SIGLEC8, SLC10A7, SLC14A2, SLC1A2, SLC24A2, SLC24A3, SLC25A26, SLC29A4, SLC35C1, SLC35F3, SLC39A11, SLC7A5, SLC9A3, SLCO3A1, SORCS2, SOX13, SPA17, SPAG17, SPECC1L, SPMIP2, SPSB1, SRRD, ST8SIA2, STAC2, STAT4, STK39, SUCLG2, SULT4A1, SYNPO2, TARBP1, TECPR2, TENM3, TENM4, TFRC, THSD4, TIAM1, TMEFF2, TMEM132D, TMEM41B, TMOD2, TNIK, TOPAZ1, TRAPPC11, TRDN, TRMT61A, TRPC4, TSPAN18, TTC23L, TTN, TYMP, UBALD2, UBE2T, UHRF1, USH1C, UTRN, VAV2, VAX2, VIPR1, VNN1, VWA3A, WDPCP, WWOX, WWTR1, XIRP2, ZBTB16, ZBTB7C, ZC3H3, ZDHHC7, ZEB2, ZFP37, ZHX2, ZNF282, ZNF398, ZNF574, ZNF695, ZNF770
